Source: Rummagene, which extracts columns of genes from supplementary tables. Genes are given as human symbols even where the study used another organism, and not in the table's order.

Genes (12): IGF1R, MYC, NRG1, ERBB2, CCND1, EGFR, ERBB3, AREG, ACTB, JUN, EGF, IGF2R
Column: ijms-16-07655.nxml--Genes
Caption: beta actin before statistical analysis. The primers used in this study are listed in **Table 2**  List of primers used for qRT-PCRACTBAREGCCND1EGFEGFRERBB2ERBB3IGF1RIGF2RJUNMYCNRG1PR

Paper: PMC4425041
